Paper: PMC12367891
Gene lists read by software from the paper's tables and supplementary files (Rummagene). Names were converted to human gene symbols, whatever the organism studied; row order is not kept.

Column: 204_2025_4080_MOESM3_ESM.pdf-1-Unnamed_0
Genes (7): C2, C3, C4A, C5, C6, C7, ID1

Column: 204_2025_4080_MOESM3_ESM.pdf-2-Unnamed_0
Genes (8): ATP5PF, F2, F3, F5, F7, F8, F9, ID1
